Paper: PMC8660783
Gene lists read by software from the paper's tables and supplementary files (Rummagene). Names were converted to human gene symbols, whatever the organism studied; row order is not kept.

Column: 41523_2021_Article_360.nxml--Unnamed_0
Caption: There were 16**2**  Pathogenic variant carriers identified by gene-panel testing and the odds ratios (ORs) and corresponding 95% confidence intervals (CIs) for associations with breast cancerGeneATMBARD1BRCA1BRCA2BRIP1CDH1CHEK2FANCMMLH1MRE11AMSH2MSH6MUTYHbNBNNF1PALB2PMS2PTENRAD50RAD51CRAD51DSTK11TP53
Genes (22): PMS2 BRCA2 MLH1 FANCM BARD1 MSH2 RAD50 TP53 CDH1 RAD51D ATM PTEN CHEK2 MSH6 NF1 RAD51C MRE11 BRCA1 BRIP1 PALB2 NBN STK11
